Paper: PMC9494174
Source: Rummagene, which extracts columns of genes from supplementary tables. Genes are given as human symbols even where the study used another organism, and not in the table's order.

Column: mmc1.docx-3-Antibody
Genes (8): FTH1, GAPDH, GPX4, MMP13, MMP3, MT-CO2, NCOA4, TRPV1
